Paper: PMC7957073
Gene lists read by software from the paper's tables and supplementary files (Rummagene). Names were converted to human gene symbols, whatever the organism studied; row order is not kept.

Column: Table_1.docx-0-SKCM
Caption: Further, through the GEPIA database (**Supplementary Table 1**)  Click here for additional data file
Genes (31): NF1, BRAF, IGF1R, MAP2K1, RAF1, RET, NTRK1, NRAS, PTPN11, FGFR1, ARAF, RIT1, SOS1, CBL, NTRK2, FLT3, MAPK1, FGFR4, ERRFI1, MAP2K2, HRAS, KIT, PDGFRA, RAC1, FGFR2, KRAS, MET, FGFR3, ROS1, RASA1, ALK

Column: fgene-12-602160.nxml--Gene_markers
Caption: that ERBB2 was positively correlated with Human monocytic myeloid-derived suppressor cell(s) (M-MDSC) markers CD14 (**Table 3**)  ERBB2/3 is associated with myeloid-derived suppressor cells (MDSC) in cutaneous melanomaGene markersCD11bCD14CD66bCD33CD62LCD54CD63CD274ARG1CXCR2CXCR4
Genes (40): CD3D, FOXP3, IL21, CD8B, STAT5B, CD8A, STAT6, LAG3, CD3E, HLA-DQB1, STAT5A, CEACAM8, GATA3, CD2, MT-CO2, IRF5, HLA-DPA1, STAT3, MS4A4A, IL17A, CCR8, GZMB, CD86, CD79A, IL13, TBX21, STAT1, CD68, STAT4, VSIG4, CD163, CD19, CSF1R, CTLA4, HLA-DPB1, BCL6, CCL2, IL10, CCR7, HLA-DRA

Column: fgene-12-602160.nxml--Unnamed_1
Genes (10): CD14, ICAM1, CEACAM8, CD274, ARG1, CXCR2, CXCR4, CD33, SELL, CD63
